Paper: PMC11369626
Gene lists read by software from the paper's tables and supplementary files (Rummagene). Names were converted to human gene symbols, whatever the organism studied; row order is not kept.

Column: ccr-24-0545_supplementary_data_2_suppds2.xlsx-Table_5-Supplementary_table_5_Differential_expression_analysis_between_malignant_PCs_normal-like_PCs_and_HD_PCs_Related_to_Fig_2D
Genes (648): BLOC1S6, DDX46, NIPBL, APC, DKC1, HSP90AB1, ORAI2, BAG1, TOPORS, SELENOK, POU2F2, NKTR, UBAP2, METAP2, NFKBIA, GRN, RBM25, CNPY2, RNF213, SPINT2, BRD2, CFL1, ATP5F1D, KLF6, SUGP2, ARID1B, ATP5MC2, AP3D1, COXFA4, ANKRD11, SMC4, PTMS, ACBD3, RPL18A, SUPT5H, HNRNPA2B1, RPL29, ZC3H15, CBX3, MT-ATP6, DUSP5, PAXBP1, PEG10, ZMYND8, SMARCA5, RPS19, PER1, RPL32, EWSR1, CAPNS1, SLAMF7, UTRN, ILF3, ELOB, REX1BD, CYBC1, DYNLL1, MIA3, ITGB7, FNDC3B, LAG3, TRA2A, ADA2, SELENOM, NSD1, HEXA, PCSK1N, SET, PRRC2B, ATP5PF, AKAP9, SYT1, NCAM1, MORF4L2, CCDC88A, MEF2C, RDX, RSRC1, IFRD1, ATRX, AZGP1, DYNC1H1, SMARCA4, H1-10, TOP1, IRF4, VCP, RBM5, BSG, PHF3, HNRNPK, CPNE5, PPP1R12A, RPN2, TAX1BP1, TMF1, XAF1, TLN1, SNRNP70, ZDHHC21, KMT2B, CFAP298, MYADM, COX6B1, MIF, CD9, DPP7, HSP90AA1, TNFSF10, GOLGA8A, ZBTB21, HNRNPAB, PDAP1, MT-ND5, SRRM1, GLG1, MYEF2, DKK1, SSBP1, ARID1A, NDUFS6, ADAR, NEB, SETBP1, PRP4K, SCAF11, SOD1, MSI2, PSMA7, TRAM2, CD69, HERC2, CCT8, KLF2, PDXK, LMAN1, SEC61A1, MT-ND1, ATOSA, HP1BP3, HLA-A, MYCBP2, BRD10, ERGIC2, MACF1, NOP56, TXNIP, RGS1, IQGAP2, DCC, SEL1L, FOXO3, SSR3, ST6GAL1, UQCR11, CHD4, CCDC88C, GADD45A, RPS17, CCND1, TXNDC5, KANSL1, ATP5F1E, PKM, CADPS2, CBR1, IFI27, BACH1, ABI3BP, TM9SF3, IER2, PARP14, BOD1L1, RPL4, ATP5PD, CAPN2, HMGN1, SOX4, FOS, ATP5MK, MCL1, JCHAIN, NR4A1, PRRC2C, MCC, RPL36A, EID1, HDAC7, AREG, SON, ARHGAP5, IGF1, RRP1B, BCAP31, DUT, FMNL1, TASOR, DNAJC1, PARP1, CUX1, STT3B, LMAN2, ATP5ME, SCAPER, BRAF, ATF3, ERC1, EIF3J, H4C3, UQCRQ, NARS1, PSME2, ANP32B, SNRPD2, GLRX, SLC25A36, TUBB4B, STAG2, NUCLEOLIN, TIMM13, CDK14, STOML2, SURF4, GAPDH, UBE3A, GNAS, DUSP22, KCNN3, FBXW7, ARPC5L, MTDH, CARMIL1, OAZ1, SPEN, LSR, TMEM147, SEM1, TMPO, METTL26, NFKBIZ, EGR1, U2SURP, RPS24, RHOB, ANKRD12, KMT2C, SCN9A, MT-ND4, TPI1, UBE2J1, HNRNPD, GNAI2, ATP5MC1, BAZ1B, UBE2H, MCTP2, ARHGAP4, LMO4, DUSP1, RPL6, ARMCX3, STAT2, PRDM1, UBXN4, IRF1, SRRM2, MX1, SKP1, ARF1, HNRNPL, SRGN, IRF3, PRDX4, NDUFA11, PNPLA8, KRAS, HSP90B1, EP300, IFNAR1, SIK1, WNT5A, GOLGA4, PTPRG, MACROH2A1, XBP1, MED13L, OGA, NDUFAF8, ATP6AP1, ARGLU1, NGLY1, TMEM238, PA2G4, VOPP1, CALU, RAN, UQCC5, CD74, TMEM259, JMY, CCT2, TPR, ARIH2, PTTG1IP, TRIR, MEF2A, SETD2, APP, NR4A2, HTATSF1, PCBP2, MLEC, CLINT1, KTN1, APOL6, TAPBP, CCL4L2, TXN, XIAP, CFI, TSC22D3, TRIP11, FCRL2, CEP350, OTUD1, GLCCI1, TBCEL, VPS37B, CD63, RNF19A, RGS2, TAF7, PPHLN1, OAS2, DDX5, POU2AF1, PPP1R15B, GADD45B, SMARCA2, UBE2G2, UBE2S, CHID1, CREB3L2, CDV3, CLEC2B, DNAJB11, ZFAND5, EIF3A, PNISR, PILRB, RPN1, GUK1, NR3C1, RBM39, PRKDC, TCF3, TCF4, MT-ND6, TCERG1, TRAM1, ODR4, ABCF1, SPATS2, MESD, CCL3L1, IFI6, FOSB, CCL3, SETD5, TMT1A, GOLGB1, VDAC1, DDRGK1, UCHL1, NFIL3, DUSP6, CBX4, KNTC1, BUD23, SULF2, RALGPS2, ATP5PO, HIPK2, HSPA9, DYRK1A, RNASET2, YWHAE, MAF, MT-ND4L, PPP6R2, WDR6, CKAP4, DHX36, TTC3, MAFF, ARID4B, SDC1, EMB, SRSF9, TNFAIP3, RAP1B, NAMPT, ARCN1, PSMB7, PRPF40A, PARP9, BTF3, TXNDC11, FAM133A, VPS13C, TECR, SRP14, IKZF3, GSTP1, GUSB, BAZ2A, ISG15, TENT5C, CDKN1A, TIPARP, LDHB, ASH1L, HM13, SETX, SSR4, KMT2A, H1-4, COL1A2, HMGN2, HNRNPM, SEMA4D, PPP1R15A, CCND2, AHNAK, BCLAF1, ATP2A2, MDM2, TARS1, CEP128, RPL27, EIF4G1, ITPR2, H3-3A, LARP1, IARS1, PPIB, VEZT, ATP10B, CDK13, MT-ND3, CRYBG3, DDX17, MAN2A1, CFAP54, H1-2, KAT6B, LAP3, SIL1, GTF2I, RPL39, FNDC3A, PECAM1, RPL35A, PAXX, TUT4, BTBD3, GAS6, ATP5IF1, DLG1, IL6ST, UBA52, KLHL6, AFF4, PELI1, STAG1, BRD4, ANAPC5, TTN, EI24, IDH2, SUB1, TUBA1B, GABARAPL1, STAT1, FAM53C, H2AC20, EIF2S2, TPD52, NUCKS1, LAMP5, NASP, TSPAN3, RPL23, ELL2, KLF13, H1-3, RPL37, RB1CC1, ADAM10, ALOX5, BDP1, ATP5MC3, IRAK1, SELENOW, RRBP1, CHML, TMEM208, MAPKAPK2, JUND, DDIT4, USP48, LY6E, FOXP1, SERBP1, MT-CO1, ATP5F1A, JUN, RFC1, ALG3, COPB2, SLC38A1, SMC1A, ROCK1, BTG2, SLTM, PSMD2, DNAJA1, NXPE3, SLC1A5, CSNK1A1, SPTY2D1, ID2, CST3, UAP1, HSPD1, XRN1, CAST, COX20, CANX, BAZ2B, SRPRA, HNRNPUL1, PTP4A3, RSRC2, ZC3H13, SPCS3, SFPQ, NMT1, SKIC3, COBLL1, DOCK8, ANKRD36C, RPS15, HNRNPU, COX7C, IFT57, CLPTM1L, EIF4G3, ATF7IP, RPL15, TCEAL4, NDUFB6, RACK1, ATP5MF, GPBP1, TRA2B, ZBTB38, PRDX2, RPS16, CYBA, CCDC14, MIA2, HSPA5, BMI1, RABL6, RAD23A, BCL2L11, NPM1, CDC37, CPEB4, SAMD9L, MBD4, GNL3, COX6C, EIF2AK2, YBX3, MAP3K1, ALDH1L2, SLC25A5, ATXN2, HINT1, EPRS1, YBX1, TMA7, ZBTB20, RUNX1, RPS25, CCL4, RBM6, ATP5MG, TLE3, MDK, HNRNPH1, RPSA, SREK1, ATP2A3, BPTF, HDLBP, BHLHE41, TEX9, THOC2, SELENOS, ZNF791, C21orf91, DDX24, ZMAT1, MINDY2, HYOU1, YTHDC1, DNM1L, SLC38A2, NOP53, BST2, TRPM3, CCNL1, PDE4B, PPIA, RPL35, TMBIM6, RPL24, PIM2, SOCS3, TRIB1, ATP5F1B, KIAA1217, EIF3B, ERLEC1, MX2, TAFA5, EIF5, NCLN, MLXIP, PPP1R2, SF3B1, CCPG1, TMEM176B, ATP5MJ, EIF4G2

Column: ccr-24-0545_supplementary_data_2_suppds2.xlsx-Table_6-Supplementary_table_6_Upregulated_genes_in_cycling-resistant_PCs_versus_HD_and_sensitive_PCs_Related_to_Fig_3C
Genes (502): TIMP1, PSMC5, MRPL55, EAF2, RPA3, BAG1, DDX39A, NDUFV2, UBA52, SELENOT, TCF4, SRSF9, PSMB7, TXNDC17, SPCS2, EIF2S2, PIGP, PSMD13, SEL1L, TUBA4A, FKBP2, EEF1B2, PRDX1, SUB1, FAM174C, H3-3A, EIF3K, NDUFA13, FOS, RPS26, HSP90AB1, TMBIM6, MBD2, RABAC1, MT-ND5, MRPL15, TECR, ITM2A, BANF1, CDV3, PDIA6, RAC1, MT-CO2, COMMD3, HLA-A, RNASET2, TIMM13, RPS24, TYMS, UQCRFS1, RPL22L1, SRSF7, TPM3, BRK1, H2AJ, TXN, LGALS1, TMEM208, RPL7A, TALDO1, MANF, MRPL18, DCTN3, JPT1, TMEM167A, CYBA, HIKESHI, ATRAID, TXNDC15, MESD, JTB, HMGN3, PCLAF, TMPO, GAS6, PRDX4, SSR3, ATP1B3, DYNLL1, FTH1, ATP5F1B, MT-CO1, DUT, FAM89B, NUCLEOLIN, CMSS1, MZT2B, CALM3, ARF1, SUMO2, P4HB, TOP1, FABP5, PARK7, ARPC3, TIMM8B, BOLA3, NOP53, MYL12A, RAB5IF, NDUFS8, DNAJC1, PSMD8, CTSZ, GAPDH, PSMB8, SLC25A3, DERL3, RPS10, COX7B, CBX3, DCXR, PCNA, GADD45GIP1, MT-ND6, HMGN2, MZB1, GPX4, MT-CYB, PRDX5, TMEM238, TNFRSF17, TMEM106C, MRPL40, PSMB3, HSP90B1, TUFM, LAP3, NOL7, UBE2S, PHPT1, CLPTM1L, NDUFAF8, MZT2A, SLC25A4, HAX1, MRPS16, HNRNPD, FOSB, PSMA1, MRPL54, MLEC, ZBTB38, PRKDC, ERLEC1, PA2G4, MRPL23, TUBA1B, HMGA1, CLIC1, IFITM1, GSTP1, QPCT, ODC1, ACTG1, HSPA5, ECI1, ATP5IF1, REX1BD, NHP2, VPS29, PTMA, FCRLA, PSMD4, ATP5F1A, PMVK, CHCHD10, NANS, OSTC, ERP44, GTF3C6, RBX1, UFD1, LY6E, PSMB1, HINT1, ATP5F1E, NDUFV1, NACA, PSMA2, DNAJA1, ARF4, HMGN1, CFL1, ATP5MJ, SEC11C, SRP14, PSMB6, MRPL51, SLC35B1, SNRPG, LDHA, PTP4A3, FAM3C, SMC2, SNRPE, MICOS13, MRPL34, EPRS1, SDF2L1, YBX1, PRDX6, ARPC2, DAD1, DBI, COX6C, LSM5, MRPS34, UQCC2, COXFA4, S100A11, ELOC, ALG3, MT-ND4, PSMC3, CCT7, PSMA3, ILF2, H1-2, VIM, ARPC5L, UAP1, PSME2, MT-ND1, TPR, ATP5F1C, COX20, KCNN3, PSMA5, NFKBIA, MAD2L1, DDRGK1, FH, MDH2, YIF1A, VKORC1, CKLF, PGK1, ANAPC11, GRN, UQCRH, NT5DC2, PLP2, CCDC85B, HMGB2, CPEB4, GLRX5, PSMB9, CD63, EBNA1BP2, PPM1G, GNAS, SRSF3, ATP5MF, NDUFS7, COX7A2, SMC4, SIVA1, IFI6, METTL26, COMTD1, RHEB, ANXA5, BST2, CREB3L2, ATP5MC3, MACROH2A1, VDAC2, ENY2, SNRPD3, RNASEH2C, ATP5MC1, LDHB, TUBB4B, SRPRB, CKS1B, COX8A, PSMA7, EIF3A, MYL12B, NDUFB6, ATP5PB, SSR2, NASP, APRT, PCBP1, HDGF, PSMB4, UBE2M, SELENOK, HNRNPAB, DDOST, TPI1, BUD23, ETFB, NDUFA8, HNRNPA1, RBM8A, AIG1, RAN, ATP5MC2, SELENOW, POLD2, NME1, RRBP1, RPS27L, POLR2L, SET, SKA2, BLOC1S1, H4C3, UBL5, NPM1, SLC25A5, MT-ATP6, SNRPD1, GGH, PARP1, PTTG1, EMC7, SSBP1, TMEM14C, STMN1, HSPD1, PLAAT3, NUDT1, IDH2, EIF2S1, PRELID1, SELENOS, MCTS1, KRTCAP2, GLRX, MPC2, SERBP1, LMAN1, ENO1, TXNL1, DMAC1, SEM1, NUCKS1, SPCS3, ELOB, HNRNPA2B1, HMGB1, MCM7, RPL29, NSA2, HSP90AA1, NDUFS2, TAF9, COX17, MYL6, ATP5MK, RPN2, ERGIC2, NAXE, FTL, NDUFB2, TENT5C, SRP19, PTGES3, RPS5, BLVRB, COPE, MRPL27, VDAC1, RBIS, ERH, CCT6A, ANP32B, CHCHD2, CST3, STOML2, GNG5, CKS2, GHITM, MTDH, TXNL4A, PPIB, LSM3, HINT2, MDH1, CYCS, NDUFA12, CD53, DERL1, PDCD5, NOP56, TUBA1C, CALM2, CCT8, ATP5PD, MIF, CHID1, SLC1A5, IFI27L1, RTRAF, MT-CO3, NDUFB7, BSG, TMEM147, NDUFC2, FDPS, MRPS18C, PPIA, ANP32E, TMEM205, HNRNPF, SNRPB, PSMB5, ATP5F1D, ZNRD2, ATP5PF, TOMM20, HLA-C, LAMTOR2, SELENOH, CCT5, NDUFA11, PSMB2, ATOX1, H1-10, MRPL3, DDT, CLPP, NAA38, PPA1, PGAM1, HSPE1, SELENOM, MGST3, CYC1, ALYREF, NDUFB10, TRIR, H2AZ2, H2AZ1, PHF19, SRM, SNRPF, NDUFB3, SDC1, ATP5ME, CD38, ATP6V0E1, SVIP, UQCRQ, ZNF706, HSPA8, PRDX2, PSMD2, REXO2, B2M, CCT3, COX5A, JUND, TUBB, ZDHHC12, RACK1, PGP, LMAN2, RANBP1, GLCCI1, EMP3, SEC61B, OAZ1, C1QBP, NDUFAB1, PPP1R14B, HNRNPU, TMBIM4, PSMD11, CALU, SPCS1, RPL39L, SMIM26, RPLP0, NUCB2, NDUFS6, PHB1, CCT2, ATP5MG, GPAA1, CACYBP, ATP5PO, SLC3A2, SOD1, GSTO1, LRRC59, TMED10, FCRL2, CDK2AP2, RPL28, MRPL17, YBX3, ARPC5, CAV1, CENPX, RPL36A, AP2S1, IFI16

Column: ccr-24-0545_supplementary_data_2_suppds2.xlsx-Table_8-Supplementary_table_8_Upregulated_genes_in_selective_PCs_versus_HD_and_sensitive_PCs_Related_to_Fig_3E
Genes (167): MT-ND1, FNBP1, EAF2, SEM1, DUSP1, ATP5PD, IFITM1, TRIR, ATP5F1A, HSPA8, MESD, CHID1, TAF10, HLA-A, FCRLA, SELENOM, COX5A, NOP53, SPCS2, RRBP1, CLPTM1L, GRN, DPP7, SRPRA, ATP5PF, GPR160, YIF1A, CCND1, ATP5MJ, CTSD, FRZB, SDC1, ATP5MC1, GADD45B, BST2, QPCT, PPP1R15A, CCNL1, HLA-E, BAG1, CCL3, TMEM205, ARID1B, MBD2, HBB, GADD45A, CREB3L2, SELENOK, SMAP2, HNRNPH1, ISG15, RAB8A, SELENOT, GSTP1, MARCKS, CADM1, ATP5MC3, IER2, SELENOH, MT-ND5, GLCCI1, GOLGA4, ATP5MF, TMEM179B, HSP90AB1, DNAJC1, CCDC88A, REX1BD, MBNL1, CD74, ATP5F1D, RPN2, MYCBP2, FMC1, IFI6, TENT5C, TMEM238, BUD23, TXN, TMEM147, TOP1, JUN, SLAMF7, MT-ATP6, MCL1, UBE2M, BTG2, CAV1, BIRC3, TCF4, HLA-C, CNBP, MT-CO3, TRIB1, ATP5MG, FOSB, H1-10, FBXW7, MLLT3, FCRL2, MT-CYB, SEL1L, OXR1, ATOSA, CCPG1, MTDH, HLA-F, MT-CO2, KLF6, CDV3, ZBTB38, PPP1R14B, RNASEH2C, PCMTD1, ZBTB20, ATP2A3, H1-2, MEF2C, IGF1, RACK1, TUBB4B, ELOB, ATP5F1E, PSME2, ALKBH7, ATP5F1B, COMMD3, MT-ND4L, SMIM26, NFKBIA, ATP5MC2, CPEB4, NDUFAF8, JUNB, FAM3C, HBA2, MT-ND4, GOLGB1, SEC62, FCGR2B, ORAI2, RHOB, RNASET2, JUND, MT-CO1, RSF1, CPNE5, HNRNPU, ATP5PO, FKBP2, ATP5IF1, CTSZ, BCL2, GNAS, SLC38A2, ATP5ME, TMSB4X, MICOS13, RTRAF, EGR1, PRDX2, SELENOS, RPL7A, AKAP9, POU2F2, FOS, B2M

Column: ccr-24-0545_supplementary_data_2_suppds2.xlsx-Table_9-Supplementary_table_9_Differentially_expressed_genes_in_cycling-resistant_and_selective_PCs_Related_to_Fig_3H
Genes (284): SNRPE, EGR1, TUBB, CCNL1, CCL3, ANP32E, HMGN2, RPS26, MCM7, RPL3, ITM2A, GNAS, SLC25A5, H2AZ1, LGALS1, GUK1, PIM2, HERPUD1, CYCS, ANP32B, MIF, PTTG1, JTB, PTP4A3, ZBTB20, SDF2L1, RPS27L, RPL15, HLA-F, FBXW7, FH, TYMS, SNRPD1, MZT2A, FABP5, FOS, CREB3L2, SRGN, PPP1R15A, NACA, S100A6, RPA3, OSTC, PSMB1, FNBP1, EIF2S2, BTF3, COX7A2, JUN, KRTCAP2, HMGB1, TMPO, LDHB, CRELD2, DBI, HMGN3, COX7C, PCNA, TUBB4B, RPL7, AKAP9, H1-2, CCT8, SSR2, PDCD5, TXN, MZT2B, PA2G4, NPM1, SLC25A3, ARPC5L, FRZB, NDUFB1, SPCS1, TUBA1C, CACYBP, CFL1, SUMO2, PPIA, TNFRSF17, UQCRB, GGH, VKORC1, HAX1, PGP, YBX1, DUSP1, DUT, OST4, COX8A, ATP5PO, SEC61G, LY6E, PGAM1, NME1, PHB1, BOLA3, COX6A1, NOP56, GTF3C6, ENO1, RPS3A, MDH1, PPIB, HSPA8, ATP5PF, TMEM147, CCNI, ATP5MC3, LAPTM5, ANXA2, TMEM106C, ODC1, PSME2, ANAPC11, NDUFS5, RPL10A, COXFA4, CLPTM1L, PRDX4, NDUFA12, RANBP1, CADM1, RPN2, CARHSP1, TMSB4X, PPP1R14B, CD79A, DERL3, P4HB, LAMTOR2, SIVA1, SMC2, C12orf57, MRPL23, PARK7, UQCR10, ACTG1, GHITM, FOSB, NUDT1, TUFM, TIMP1, SRM, HMGN1, ARPC2, BLOC1S1, SMC4, JPT1, RNASEH2C, HDGF, SRSF3, NAA38, MRPS16, UQCRH, IER2, UQCC2, MTDH, NDUFB10, SUB1, MRPL51, H4C3, CALR, RPS7, LSM5, CCT3, EIF4A2, CORO1A, MZB1, GLCCI1, KDELR2, SNRPG, SKA2, TMBIM6, STMN1, MRPS21, DAD1, PLP2, CALM3, COX7B, SPCS3, JUND, HNRNPA1, ZFP36, ARPC3, PPA1, ARF1, CD38, CALM2, RPL39L, MYL12A, RPS24, SRPRB, TAGLN2, APRT, UBE2S, NUCB2, RPL6, HMGB2, GADD45A, MAD2L1, MCL1, DDT, UQCRQ, FAM89B, CLIC1, CD74, PRDX2, IFI27L1, MPC2, HNRNPAB, RPL22L1, RPS27, SEC11C, IDH2, PTMA, CKS1B, HSPE1, TUBA1B, TMEM208, FDPS, ANKRD12, TPI1, RBX1, UFD1, RAN, ARPC5, PHF19, GPAA1, SSBP1, ZDHHC12, ARF4, JUNB, ILF2, CISD2, NDUFAB1, MANF, ATP5MC1, SNRPB, LMAN1, OAZ1, CHCHD2, BIRC3, NASP, GAPDH, NDUFB8, NDUFS6, SERBP1, HINT1, NUCKS1, NFKBIA, H2AZ2, LSM3, NT5DC2, PCLAF, CKS2, TPM3, FAM3C, TMSB10, H3-3A, VPS29, COX17, TRIB1, COX6C, RPS4X, SF3B6, S100A11, HSP90AA1, DYNLL1, LDHA, RPS18, ATP5MK, C1QBP, EIF5A, SSR3, MYL6, PDIA6, RPLP0, RBM8A, EMP3, VIM, SNRPF, CD63, KLF6

Column: ccr-24-0545_supplementary_data_2_suppds2.xlsx-Table_10-Supplementary_table_10_Differentially_expressed_genes_in_MM5_C2_cluster_versus_MM5_C4_cluster_Related_to_Fig_5G
Genes (353): COX7B, DDT, OGT, RPL24, RPS24, ITM2A, TMEM50A, JCHAIN, COX4I1, HNRNPH1, PSMB2, FOSB, ATP5MG, RPL7A, NR4A1, RRP12, PSME2, H3-3A, JTB, KDELR2, PDCD5, HBB, DST, SREK1, ZFAND5, MT-ND4, FGFR3, EIF3K, PNP, CPEB4, MT-CO1, RPS13, C1QBP, CCDC88A, HDLBP, CXCL8, LSM3, PPP1R14B, SRP14, RBM39, NDUFB5, KLF6, SUMO2, CD63, NDUFB1, CCNL1, RPL11, PRDX1, RPL18, ASH1L, LSM5, ECH1, RPL34, NDUFAF3, NACA, PNISR, ARF4, GPBP1, PPIA, ATF3, RRBP1, H2AZ1, FABP5, VCP, HIGD2A, UQCR10, MGST3, SRRM2, EEF2, PDK1, BRD2, PSMA2, MAPKAPK2, NDUFB4, TBCA, ARID1B, GOLGA8B, ATP5PD, NDUFC2, GSTP1, SERF2, TRA2B, CUTA, EIF4A2, LENG8, IRF1, ATP5MK, PPP1R15B, GHITM, RPL22, GLRX, TRIB1, RBIS, SPCS3, HLA-C, SERP1, ATRAID, EMP3, RPL27A, TMEM14B, NOP10, UQCRH, RPL30, MT-ND2, RPS11, PIEZO1, RPL32, COX5A, TMEM147, RPS26, ERLEC1, THOC7, GOLGB1, ATP5PF, CD53, LMAN2, ADA2, SMDT1, MRPS21, ATOSA, KRTCAP2, CHCHD2, RPL39, RPL36AL, NABP1, POLR2K, TRMT112, PPP1R15A, RGS1, TCF4, RPL6, TMEM259, LY96, ITM2B, NAMPT, DDX17, RPLP2, MT-ND1, SEC61A1, CHD2, COX7A2, SMCHD1, RPS14, TXNDC15, ARPC3, PFN1, RPS7, RPL19, ZNF292, HNRNPU, ZNF706, NME1, RPL35A, SEC61B, POMP, RPS8, MT-CO3, KMT2C, BTF3, NKTR, TMEM167A, COX17, TSTD1, SELENOM, PRDX2, DUSP5, EAF2, NDUFV2, DYNLL1, FNDC3B, RPL26, RPLP1, COX8A, RPS10, SEC11C, RPS12, ATP6V0B, RPL15, TMEM256, RPS27L, LDHB, NDUFB11, RPL10, EIF3B, UQCRQ, LAPTM4A, FAU, IFRD1, SPCS2, GAPDH, PIGP, SNRPE, ZFP36, RPS4X, NDUFA12, RBM25, SDC1, RPL41, RPL13A, ARLN, UBL5, ATP5MC1, ATP5MC3, COMMD3, CTHRC1, RAB11FIP1, REEP5, RBBP6, RPS25, PSME1, NDUFA7, NDUFB3, NPC2, ISG20, PSAP, FTH1, GABARAP, TMCO1, SRGN, FTL, ATP6V1G1, NUCB2, SEC61G, NDUFC1, PDIA6, SRSF7, AGR2, SPCS1, COX6A1, EWSR1, TMEM59, TTC3, UQCR11, ATP2A3, PLPP5, NFKBIZ, CISD2, HSP90AB1, CD38, RPL5, RPL12, OST4, TMEM258, ATP6V0E1, RTRAF, VPS37B, PARK7, HNRNPA2B1, SAT1, GLCCI1, DDX5, AHNAK, TMBIM4, MT-ND5, ANKRD28, TMBIM6, CREB3L2, GOLGA4, SEC62, PTCH2, RPS17, DAD1, KLF4, SF3B6, MT-ATP6, SLC38A2, GOLGA8A, ACADVL, COX6B1, JUN, CTSD, ANKRD11, RPS3A, RAN, CLIC1, KRT10, TMED10, JMJD1C, TXN, MICOS10, TMEM14C, ATF4, RPL22L1, PSMA7, TNFRSF17, NPM1, MCL1, RPS28, SSBP1, HMGN3, SNRNP70, PRRC2C, SSR3, KDELR1, ATP5MF, COX6C, DBI, SLC25A5, EGR1, PRDX4, SRP19, RPS15A, PTMA, NDUFAB1, NSD2, MT-CYB, FBXW7, ERH, COX7C, TIMP1, MDM4, RPS9, MRPS33, RPL8, PSMB1, IRF2BP2, PEBP1, PSMB9, ZBTB10, ISLR, MT-ND4L, PSMB3, TAPBP, AKAP9, B2M, CCDC85B, COXFA4, HBA2, ATRX, RABAC1, LMNA, HINT1, DNAJC1, SUB1, MYDGF, ATP5MC2, EIF4G1, ZBTB20, TMEM230, MT-ND3, DPP7, PPIB, MT-CO2, QPCT, DDX3X, RPL14, FKBP11, ATM, NEDD8, OSTC, IER3IP1, MYL6, UQCRB

Column: ccr-24-0545_supplementary_data_2_suppds2.xlsx-Table_11-Supplementary_table_11_Comparison_of_upregulated_genes_in_CD14_monocytes_from_HD_MM_Pre_and_MM_Post_Related_to_Fig_6D
Genes (288): RIPOR2, GBP1, ATP5IF1, HSPA8, MT-CYB, REL, AZIN1, HLA-DPA1, METTL26, HBB, FERMT3, ARPC5, PTGS2, HLA-DRB1, IFI16, FFAR2, ARID1B, G0S2, VPS13C, IGSF6, SOD2, ARPC3, IL17RA, VSIR, WASHC2C, ALDH1A1, NFE2L2, PELI1, CCL4, MYD88, MXD1, ARHGAP45, TRIR, PTAFR, TLR2, CD48, SAMHD1, DDX17, FGL2, TAF10, ERBIN, ATP5PB, CCDC88A, ZFP36, RPL17, PTGER4, CCL3, DNAJA1, ELOC, LRRK2, SMAP2, IFITM3, MT-ND3, CLEC4E, H4C3, GNAI2, CXCL2, CASP4, ELOB, CTSZ, GIMAP4, ATP5ME, GAS7, ACSL1, NABP1, SELENOW, NFKBIZ, SELENOT, CD300E, ARPC1B, DEK, GBP4, YPEL3, ATP5MC3, CFLAR, HLA-F, ATP5MK, RNF144B, CPVL, GRK3, ATP5F1C, STAT1, JPT1, SAMSN1, RNF213, CCL3L1, SRSF7, BCL2A1, ADA2, DYNLL1, SELENOK, ITGB2, PDE4B, IQGAP2, RACK1, NFKBID, MCUB, TNF, HLA-DQB1, RPL30, S100A11, ZC3H12A, RAB32, KDM6B, CD83, OSBPL8, ICAM1, SECTM1, AQP9, PLAUR, PLK3, IRAK3, TLN1, TUT7, RETN, NFKB2, PIM3, OGA, MT-ND1, NACA, GRK2, IER2, RASGEF1B, WASHC4, FPR2, PFKFB3, LAP3, VASP, IER3, MAP2K3, PPP1R15A, EFHD2, RNF19B, LILRB3, PTPRC, ATP5MG, DIAPH1, PLEKHO1, SNX10, SELENOH, FYB1, RGS19, HBA2, TNFAIP2, NSD3, MS4A7, ATP5F1A, CPPED1, COPS9, SMIM26, PLXDC2, ALDH2, PRRC2C, ATP5PF, TNFAIP8, WASF2, STEAP4, SYK, HLA-C, IFNGR2, HLA-DQA1, ATP5F1E, MT-ATP6, FPR1, ATP5MC2, RPS10, ZEB2, REX1BD, PTPRE, GNAS, SPTLC2, BIN2, CEBPD, AKAP13, BTG2, NCOA4, SERPINB9, STMP1, XAF1, NDUFAF8, GBP2, MEGF9, ATP5MF, USP15, MARCKS, HBD, BCL6, YWHAB, GCH1, MAP2K2, LCP2, VIM, JUNB, TNFSF10, ATP5MC1, TLR4, IL10RA, CCL4L2, CALHM6, GNG5, APOL6, DUSP2, CYBB, SP110, IRF1, TALDO1, MPEG1, SORL1, GADD45B, ACTG1, LIMS1, RTF2, TAP1, CARD16, NLRP3, SELENOF, XRCC5, ETS2, BIRC3, UFD1, RFLNB, ATP5PD, ATP5MJ, NCF1, SQOR, EHD1, PLEK, METRNL, NOP53, HEBP2, PAXX, PNRC1, BOD1L1, TNFAIP3, CXCL8, DDX3X, DMXL2, OTULINL, SLC2A6, EREG, CTSB, OAS1, RAP1B, IL1B, SELENOS, GLRX, ATP5PO, BRI3, NFKB1, CASP1, MT2A, HBA1, DOCK8, WARS1, FCGR2A, SOCS3, NCF2, MYADM, NFKBIA, GABARAP, CTSS, APLP2, ZNF106, ATP5F1B, FOLR3, MYO1F, ATP5F1D, CA1, HCK, LGALS3, RIPK2, MTF1, CDC42EP3, IL1RN, CD44, POU2F2, C5AR1, RAB5IF, AHNAK, SEM1, RTRAF, PRKCD, COXFA4L3, GRB2, CYBC1, MMP24OS, KLF2, LYST

Column: ccr-24-0545_supplementary_data_2_suppds2.xlsx-Table_12-Supplementary_table_12_Comparison_of_downregulated_genes_in_CD16_monocytes_from_HD_MM_Pre_and_MM_Post_Related_to_Fig_6E
Genes (250): WSB1, CD55, BLVRA, PRDX1, DOK2, ATP5PB, TXNIP, DYNLL1, EPSTI1, NR4A1, ZBTB7A, LILRB1, PIM3, ELOC, CX3CR1, ANXA5, HRH2, GNG5, FCGR3A, JPT1, SELENOF, AHNAK, RETREG2, IER5, SELENOH, RAB5IF, APBB1IP, NFKBIZ, SELENOT, CDKN1C, ARID1B, IGSF6, RTRAF, MNDA, SP110, MT-ND3, ACTG1, LGALS3, RACK1, FPR1, DDX17, IFI44L, IFITM1, MX2, CCT5, DOCK8, CD81, SAMHD1, UBE2M, METTL26, VSIR, TRIR, CTSL, HLA-DRB5, FYB1, MZB1, JCHAIN, ATP5MJ, TMEM176B, CEBPB, JUND, CTDNEP1, UFD1, RAB8A, ARRB1, ERBIN, METRNL, IL1B, OAS2, MAP2K2, APOL6, KLF2, SMAP2, MARCKS, MBD2, LILRB2, GIMAP7, AKAP13, VMO1, SELENOK, PGK1, FCGR1A, LY6E, ISG15, DNAJA1, ARHGAP45, MCRIP1, RIPOR2, SELENOW, RETN, APOBEC3G, RAP1B, TLN1, BCL2A1, MT-CYB, BRI3, ATP5MC2, ADGRE2, SELENOS, GBP2, ATP5F1B, GRK2, ATP5F1A, WASHC3, ELOB, CD48, TIMP2, TYMP, SERPINA1, YWHAB, BIN2, ATP5MK, PARP9, PLEKHO1, LFNG, RHOB, ATP5F1E, CSK, GRK3, UBE2L6, ABHD17A, CALM1, LCP1, APOBEC3A, MYD88, IRF1, CFLAR, PAXX, IFIT1, CTSC, OAS1, HLA-F, TENT5A, SMIM26, RNF213, ATP5F1D, S100A11, ATP5MF, TNF, IFIT3, SECTM1, SEM1, IFITM3, JUNB, SOCS3, WASHC4, TMBIM6, UBE2R2, HLA-DQA2, TAF10, OGA, ATP5PO, VASP, MCUB, TNFRSF1B, HSP90AB1, ABI3, TUT7, GIMAP1, TSPAN14, C3AR1, SRSF9, MX1, CALHM6, PTPRC, CYBC1, WARS1, RRAS, TNFAIP3, MTPN, CCL3, GIMAP4, STMP1, BOD1L1, NCF2, FGL2, HLA-DPA1, COPS9, CSF1R, CAP1, LIMS1, GBP4, CEBPD, TUBA1B, UCP2, MMP24OS, GNAS, FAM89B, NFKBIA, NOP53, GLRX, GABARAP, VIM, CPVL, GNAI2, TCIRG1, ATP5PF, CASP1, S100A9, SQOR, REX1BD, SLAMF7, STXBP2, PLEK, BTG2, LAP3, HES4, XAF1, ATP5MC1, FRAT2, POU2F2, SAMD9L, HLA-C, TNFSF10, MT-ATP6, CYBB, MT-ND1, RTF2, FCGR2A, ATP5MG, LMO2, SLC2A6, CTSZ, IER3, HNRNPD, MSN, PKN1, RAN, FERMT3, ATP5IF1, ADA2, IFI16, TRIM8, TMBIM4, HLA-E, ATP5ME, ATP5MC3, XRCC5, IFI6, HSPA8, STAT1, GBP1, PSMB9, MS4A4A, TUBA1A, HSPA1A, ATP5PD, MS4A7, ATP5F1C, EFHD2

Column: ccr-24-0545_supplementary_data_2_suppds2.xlsx-Table_13-Supplementary_table_13_Comparison_of_downregulated_genes_in_CD14_monocytes_from_HD_MM_Pre_and_MM_Post
Genes (92): RGS2, ISG15, RPS4Y1, PPDPF, RPLP1, RPS29, RTRAF, RPS16, LGALS1, RPL21, ATP5MJ, RPL36A, DONSON, RPS14, CD52, SEC61G, JUN, POLR2L, HCST, VSIR, FYB1, RPL12, ATP5PO, ELOB, RPS3A, ATP5ME, RPL31, LY6E, PFDN5, RPS15A, ATP5PB, RPL18A, ATP5F1E, RPS15, ATP5MC2, IFITM3, NOP53, RPS25, IFI44L, RPL39, RPL36, ATP5F1D, APOBEC3A, RPL13A, RPL3, RPL32, STXBP2, RPL34, STMP1, CIRBP, RPS17, H3-3B, GPX1, DUSP1, TMSB4X, RPS18, ATP5MG, FOS, RPL10, JCHAIN, RPL38, UQCRB, RPS27, NBEAL1, EEF1D, TRIR, COX7B, RPL27A, CRIP1, TXNIP, RPL27, RPL35, RPL13, ATP5MK, NICOL1, ARF6, RPLP2, ALDOA, PTMA, LGALS2, RPS6, RPS19, ATP5MF, CSTA, UQCRQ, MX1, RPL7, TYROBP, S100A10, RACK1, IFI6, RPS20

Column: ccr-24-0545_supplementary_data_2_suppds2.xlsx-Table_14-Supplementary_table_14_Comparison_of_upregulated_genes_in_CD16_monocytes_from_HD_MM_Pre_and_MM_Post
Genes (145): RPS2, EEF1D, RPL31, PFKFB3, SELENOH, TRIR, CSTA, FPR2, RPL38, RPL15, TMSB4X, ATP5MC2, RPL27, IL1B, FOS, PNRC1, RASGEF1B, MARCKS, CHMP4B, PLEK, BIRC3, RPL39, RPS15, FYB1, RPL3, TMA7, RPL21, HLA-DQB1, RPS19, RPS15A, POLR2L, KCNJ2, RPL17, BCL2A1, SELENOT, ACSL1, VSIR, LYZ, GABARAP, PPP1R15A, ATP5F1B, PTGER4, CD52, RPL34, RPS4Y1, CCL3, RPS16, S100A9, CCL4, RPS27, ATP5ME, CIRBP, STMP1, ATP5PD, G0S2, RPS29, RPL26, ATP5MC3, RPL27A, NLRP3, AHSP, DUSP2, SNRPD2, ATP5F1E, IER3, RNF144B, ATP5MG, NFKBIZ, ATP5F1D, RPL10A, HBD, ATP5MK, RPL10, ATP5F1A, PPDPF, CXCL8, RPS25, SCO2, UQCRB, ATP5PO, GRK2, RPLP2, NFKBIA, RPL36A, RTRAF, HMGB2, RPS18, ATP5MJ, RNF19B, JPT1, ATP5PF, SERPINB9, TYROBP, RPL35, RPL35A, RPL13A, TNFAIP3, RPL7, PLAUR, ATP5F1C, CA1, TNF, RPS6, CCL4L2, NCF1, RPL23A, DONSON, RPS26, HBB, SELENOK, NAP1L1, RPL18A, ATP5PB, RPS20, RPL13, RIPK2, HBA1, S100A8, PELI1, GPX1, NBEAL1, RPL12, PMAIP1, ALDOA, MMP24OS, CALHM6, RPS17, RPL36, ICAM1, NOP53, ELOB, RPL23, HBA2, SOD2, RACK1, COPS9, RPS14, CXCL2, ATP5MF, SLC25A6, PDE4B, CD83, RPL32, CCL3L1, RPS9
